Paper: PMC3273334
Gene lists read by software from the paper's tables and supplementary files (Rummagene). Names were converted to human gene symbols, whatever the organism studied; row order is not kept.

Column: v1.xml-Table_1-Gene_s_in_region
Genes (27): ABCG8, ABO, ADAMTS7, ADTRP, ANKS1A, APOE, CXCL12, HHIPL1, IL5, JCAD, LDLR, LIPA, LPA, MIA3, MRAS, MRPS6, PCSK9, PDGFD, PEMT, PHACTR1, PLPP3, SH2B3, SORT1, TCF21, TRIB1, WDR12, ZC3HC1
